Paper: PMC7272602
Source: Rummagene, which extracts columns of genes from supplementary tables. Genes are given as human symbols even where the study used another organism, and not in the table's order.

Column: fimmu-11-01084.nxml--Unnamed_0
Caption: (32). These enzymes have overlapping and distinct functions, mostly related to different substrate preferences (**Table 1**)  An overview of biological and chemical attributes of BER proteinsGlycosylasesUNG2UNG1SMUG1TDGMBD4OGG1MUTYHNTH1NEIL1NEIL2NEIL3AP endonucleasesAPE1APE2Nick processing enzymesPOLBFEN1LIG1LIG3
Genes (16): APEX1, APEX2, FEN1, LIG1, LIG3, MBD4, MUTYH, NEIL1, NEIL2, NEIL3, NTHL1, OGG1, POLB, SMUG1, TDG, UNG
